Source: Rummagene, which extracts columns of genes from supplementary tables. Genes are given as human symbols even where the study used another organism, and not in the table's order.

Genes (20): GNAS, HERPUD1, TRIB1, ANGPTL4, AOC1, SLC22A1, STARD3, ANGPTL3, CETP, CCND2, GCHFR, LPL, MAP1A, KLF14, NRIP1, VEGFA, EXOC6, MLXIPL, GTF2IRD1, TM6SF2
Column: nihpp-2024.06.18.24309120v1.nxml-Table_2-Locus

Paper: PMC11213051
